Paper: PMC9552517
Source: Rummagene, which extracts columns of genes from supplementary tables. Genes are given as human symbols even where the study used another organism, and not in the table's order.

Column: 12859_2022_4909_MOESM1_ESM.xlsx-12859_2022_4909_MOESM1_ESM-Table_1_Regulatory_relationship_between_DEIGs_and_DETFs
Caption: and DETFs was obtained using these screening criteria: cor > 0.5 and p < 0.00**1**  Additional file1. Table S1: Regulatory relationship between DEIGs and DETFs
Genes (5): FOSL1 IRF4 FOXP3 CBX7 TF

Column: 12859_2022_4909_MOESM1_ESM.xlsx-12859_2022_4909_MOESM1_ESM-Unnamed_1
Caption: and DETFs was obtained using these screening criteria: cor > 0.5 and p < 0.00**1**  Additional file1. Table S1: Regulatory relationship between DEIGs and DETFs
Genes (16): PMAIP1 IL16 C1QB LILRA4 PLCG2 CD19 CD1B TNFRSF13C C1QC C1QA CCR7 PTGDS NGFR SIGLEC1 CD37 CD79B

Column: 12859_2022_4909_MOESM1_ESM.xlsx-12859_2022_4909_MOESM1_ESM-Unnamed_6
Caption: and DETFs was obtained using these screening criteria: cor > 0.5 and p < 0.00**1**  Additional file1. Table S1: Regulatory relationship between DEIGs and DETFs
Genes (17): PACSIN1 C1QA CD37 C1QB SIGLEC1 LILRA4 TNFRSF13C C1QC IL16 CD79B CCL19 CD19 BACH2 CD22 PTGDS PLCG2 CCR7

Column: 12859_2022_4909_MOESM2_ESM.xlsx-12859_2022_4909_MOESM2_ESM-Table_2_DEIGs_multivariate_Cox_regression_analysis_and_regression_coefficient
Caption: < 0.05 and HR ≠ 1. Six genes (CD1A, CD1B, FGF9, GRP, SERPINE1, and F**2**)  Additional file2. Table S2: DEIGs (multivariate Cox regression analysis) and regression coefficient
Genes (6): CD1A FGF9 CD1B SERPINE1 F2RL2 GRP
